Source: Rummagene, which extracts columns of genes from supplementary tables. Genes are given as human symbols even where the study used another organism, and not in the table's order.

Genes (10): UPP1 FBLN2 CRIP1 KIF11 SLC12A2 AOC3 PPP1R14A HSPA2 MIPEP RRM2
Column: ol-14-03-2643.nxml--Gene
Caption: compared. Following comparing between the ‘DEG1’ and ‘DEG2’ groups, 10 reverse-overlapped DEGs were selected (**Table I**)  The characteristics of identified reverse-overlapped differentially expressed genesAOC3FBLN2UPP1MIPEPRRM2KIF11PPP1R14AHSPA2SLC12A2CRIP1

Paper: PMC5588160
